Paper: PMC9392541
Source: Rummagene, which extracts columns of genes from supplementary tables. Genes are given as human symbols even where the study used another organism, and not in the table's order.

Column: BRB3-12-e2680-s002.docx-0-Gene_ID; BRB3-12-e2680-s002.docx-0-Gene_Name
Caption: To begin with, miR‐483‐3p level was prominently overexpressed by transfection of miR‐483‐3p mimics in PC**1**  Supplementary Table S1: Candidate target mRNAs of miR‐483‐3p  Click here for additional data file
Genes (15): B4GALT5, CNOT6L, CNOT7, H3-3B, HIVEP2, HNRNPA0, KPNB1, NEK9, OGT, PGAM1, PHF20L1, RAB10, WDR44, XPO1, ZDHHC5
